Paper: PMC5090584
Source: Rummagene, which extracts columns of genes from supplementary tables. Genes are given as human symbols even where the study used another organism, and not in the table's order.

Column: TSTA11661357.nxml--Symbols_of_genes
Caption: pathways. The array revealed that TiO2 NP exposure induced several genes, including those encoding CD**1**  Genes exhibiting induction of mRNA expression in K562 cells after a 24 h 10 μg ml−1 TiO2 NP exposure in the PCR array. (The genes investigated in this work are shown in boldface.)CD180TLR7CD86CSF3IFNA1IFNGIL10IL12AIL2LTALY96TLR10TLR2TLR3TLR4TNF
Genes (16): CD180, CD86, CSF3, IFNA1, IFNG, IL10, IL12A, IL2, LTA, LY96, TLR10, TLR2, TLR3, TLR4, TLR7, TNF
